Source: Rummagene, which extracts columns of genes from supplementary tables. Genes are given as human symbols even where the study used another organism, and not in the table's order.

Genes (54): ABCA1 ABCG1 ACSF3 ADAP1 ADPGK AKAP9 ARID5B AXIN1 CLK3 CMTM4 CORO7 CPT1A CYS1 DAZAP1 DHCR24 DLGAP2 DNPEP E2F4 GARRE1 GATAD2A GNGT2 IGF1 IMPA2 LMTK2 LYPLA2 MAFF MAN2A2 MPRIP MSMO1 MYLIP MYO3B NBPF20 PFKFB3 PHGDH PODNL1 POLR3GL POR PPP2R2D PSMD12 RFX3 RUNX1 RUNX3 SHC2 SLC7A11 SPPL2A SREBF1 SREBF2 TNFAIP1 TPRG1 TXNIP UBIAD1 UFM1 WDR27 WRAP73
Column: pmed.1004247.s019.xlsx-Full_Model_-_Prevalence-Unnamed_16
Caption: **S8**  Significant associations from fully adjusted model—Epigenome-wide association studies on prevalent disease states.(XLSX)  Click here for additional data file

Genes (66): ABCA1 ABCG1 ADGRD1 ALPG AP2A2 APC ARFGEF2 ARL4A ATP2B4 BEND3 BOD1 C11orf91 CARS1 CCND2 CDHR2 CHLSN CORO2B CPOX CPT1A EBPL EVL FAAP20 FAM220A FLAD1 GATAD2A GEM GPR15 HLA-DRB5 ID2 IL34 IRF2BPL KLHDC4 LDB3 LPCAT1 LRP1 LYPLA2 MAN2A2 MYADM MYLIP NCOR2 NECTIN4 NFIX NOTCH1 PLEKHG3 POR PRSS23 RPL27A SEC14L6 SH3RF3 SLC29A3 SLC7A11 SLC7A5 SNX19 SRC SREBF1 STOML1 SYNGR1 TBC1D24 TFF3 TINAGL1 TOP3B TRAPPC9 TXNIP UFM1 ZNF710 ZNRF2
Column: pmed.1004247.s023.xlsx-Full_Model_-_Incidence-Unnamed_18
Caption: **S12 Table**  Significant associations from fully adjusted model—Epigenome-wide association studies on incident disease states.(XLSX)  Click here for additional data file

Paper: PMC10325072
